Paper: PMC8282058
Gene lists read by software from the paper's tables and supplementary files (Rummagene). Names were converted to human gene symbols, whatever the organism studied; row order is not kept.

Column: fcell-09-609908.nxml--Gene_name
Caption: mixture of SYBR Green qPCR super mix (YEASEN, China), cDNA samples, and designated primers (**Table 1**)  List of primers used for qPCRGAPDHAPOEAPPTAUBACE1SV2A
Genes (6): APOE, SV2A, GAPDH, MAPT, APP, BACE1
